Gene lists read by software from the paper's tables and supplementary files (Rummagene). Names were converted to human gene symbols, whatever the organism studied; row order is not kept.

Genes (9): DPPA2 DPPA4 GDF3 LIN28A NANOG POU5F1 SOX2 TERT ZIC3
Column: 13287_2015_118_MOESM5_ESM.pdf-0-hESC-enriched

Genes (6): COL1A1 COL1A2 COL2A1 FOXF1 PAX1 SOX9
Column: 13287_2015_118_MOESM5_ESM.pdf-0-Unnamed_1

Genes (31): ACTA1 AIF1L APOE BEX1 BEX2 CACHD1 CAMKV CCND2 CD24 CDH1 CDH3 CFAP95 CNMD CNTNAP2 CRMP1 CXADR CYP2S1 DPPA4 EDNRB EPCAM GPC4 GPM6B HAND1 HERC5 IGF2BP3 IGFBP2 KIF1A L1TD1 LDB2 LIN28A LIN28B
Column: 13287_2015_118_MOESM4_ESM.pdf-0-Unnamed_0

Genes (35): ADIRF AEBP1 AHNAK2 AKR1C2 ALDH3A1 ALPK2 ANPEP APCDD1L APPL2 ARID5B ASAP2 AXL CAMK2N1 CAV1 CAV2 CD44 CEBPD COL16A1 COL6A2 COL8A1 CPA4 CYBRD1 DAB2 DCN EFEMP2 FAM20C FBLN5 FGFRL1 FOXC1 FRMD6 GAS6 MYOF NIBAN2 NKX3-2 PIEZO1
Column: 13287_2015_118_MOESM4_ESM.pdf-0-Disc_cell-enriched

Genes (24): EPCAM MT1H MYCN NLGN4X NNAT NTS PODXL POU5F1 POU5F1B PPP2R2B PROM1 RASL11B RPRM SALL4 SBK1 SEMA6A SFRP2 SLC7A3 SOX2 TNFRSF21 ZFP42 ZIC2 ZIC3 ZSCAN10
Column: 13287_2015_118_MOESM4_ESM.pdf-1-LRRN1

Genes (34): EVA1A GREM1 HERC4 HTRA1 IGFBP3 IGFBP6 IGFBP7 ITGA3 KCNMA1 KDELR3 LMNA LOXL3 LPAR1 LTBR LXN MALL MVP MXRA5 MYOF NDRG1 PAPSS2 PCOLCE PDGFRB PPP1R3C PTGER2 RPS6KA2 S100A16 S100A4 SCARA3 SIRPA SLFN11 STEAP3 STN1 TM4SF1
Column: 13287_2015_118_MOESM4_ESM.pdf-1-GAS6

Paper: PMC4529688
